Paper: PMC3591242
Source: Rummagene, which extracts columns of genes from supplementary tables. Genes are given as human symbols even where the study used another organism, and not in the table's order.

Column: BMRI2013-796014.nxml--TLRs_and_adapter_interacting
Caption: JNK/p38 signaling pathways are increased; however, we note that some were decreased, including TLR4 (**Table 2**)  Comparison of expression levels of TLR signaling pathway and innate immunity genes in SIV-infected REG and RAP CD8+ cells isolated from the brain. Expression levels were normalized using the average of 5 housekeeping genes and the ratio between RAP and REG animals' dCT values was calculated issuing fold change. Shown are the genes whose expression is significantly changed between the groups, organized by functional categories of the TLRs and their adapter as well as interacting proteins, the downstream NFκB and JNK/p38 signaling pathways, as well as other related moleculesCCL2IL12BIL2IRF1IRF7LTAPTGS2TBK1
Genes (10): TLR9, HRAS, PELI2, TOLLIP, TLR3, TLR2, TLR1, MYD88, TLR8, TLR4

Column: BMRI2013-796014.nxml--NF
Genes (12): MAP2K3, IRF3, TNFRSF1A, MAPK10, NFKBIE, PPARA, TNF, MAP4K4, NFKBIB, IL10, NFKB1, REL

Column: BMRI2013-796014.nxml--Other
Genes (8): TBK1, LTA, IRF7, IL12B, IRF1, CCL2, PTGS2, IL2
